Paper: PMC12215124
Source: Rummagene, which extracts columns of genes from supplementary tables. Genes are given as human symbols even where the study used another organism, and not in the table's order.

Column: jitc-13-7-s002.pdf-5-DEGs_found_in_unarmored_anti-
Genes (17): TBX21 CD28 IL2RA LTA SOCS2 EBI3 LAG3 CCR8 ITGB2 BCL2L1 CCL1 IL12RB2 CSF2 PTGER2 TNF ICAM1 TCF7
